Gene lists read by software from the paper's tables and supplementary files (Rummagene). Names were converted to human gene symbols, whatever the organism studied; row order is not kept.

Genes (6): FOXJ1, HPRT1, HMOX1, IL6, FURIN, GAPDH
Column: DataSheet1.pdf-21-Gene

Genes (6): NRP1, CTSL, TMPRSS2, CTSB, ACE2, FURIN
Column: DataSheet1.pdf-23-Unnamed_4

Paper: PMC13811805
